Paper: PMC12781595
Gene lists read by software from the paper's tables and supplementary files (Rummagene). Names were converted to human gene symbols, whatever the organism studied; row order is not kept.

Column: 12885_2025_15275_MOESM1_ESM.docx-0-EGFR
Genes (5): NRAS, JAK1, ARAF, SMO, FGF19

Column: 12885_2025_15275_MOESM1_ESM.docx-0-ALK
Genes (7): CDKN2A, NTRK1, HRAS, JAK2, FGF3, STK11, ATM

Column: 12885_2025_15275_MOESM1_ESM.docx-0-ERBB2
Genes (5): NTRK2, FGF4, TP53, ERBB4, KDR

Column: 12885_2025_15275_MOESM1_ESM.docx-0-BRAF
Genes (6): NTRK3, FGFR1, TSC1, KIT, BRCA1, CDK6

Column: 12885_2025_15275_MOESM1_ESM.docx-0-MET
Genes (7): DDR2, FGFR2, KRAS, BRCA2, TSC2, PDGFRA, MAP2K1

Column: 12885_2025_15275_MOESM1_ESM.docx-0-RET
Genes (6): CDK4, RAF1, FLT3, PTEN, ERBB3, PTCH1
